Paper: PMC6862396
Gene lists read by software from the paper's tables and supplementary files (Rummagene). Names were converted to human gene symbols, whatever the organism studied; row order is not kept.

Column: NRR-15-86.nxml--Gene_name
Caption: **Additional Table 5**IFIT3EVA1CSIX4NPM2DDIT4LCSRNP1RAB32GBP2DUSP5LRRC25OASLCCNB1IP1SLAMF8CHAC1SAMSN1LRRC32RAB20RASL11AGIMAP4GPNMBASCL4HERC6CD200R1AADATKCNE4HES2TUBB6GLIPR2RSAD2STX11
Genes (30): AADAT, ASCL4, CCNB1IP1, CD200R1, CHAC1, CSRNP1, DDIT4L, DUSP5, EVA1C, GBP2, GIMAP4, GLIPR2, GPNMB, HERC6, HES2, IFIT3, KCNE4, LRRC25, LRRC32, NPM2, OASL, RAB20, RAB32, RASL11A, RSAD2, SAMSN1, SIX4, SLAMF8, STX11, TUBB6
